Paper: PMC11407982
Source: Rummagene, which extracts columns of genes from supplementary tables. Genes are given as human symbols even where the study used another organism, and not in the table's order.

Column: main.nxml-Table_1-Gene
Genes (13): BRCA1, CDC45, CDK1, EXO1, FOXM1, GTSE1, H2AX, HMGA2, MCM8, PLK1, POLQ, UHRF1, XRCC2

Column: mmc3.xlsx-Sheet1-external_gene_name; mmc3.xlsx-Sheet1-ensembl_gene_id
Genes (108): ACTL6A, APEX1, AUNIP, BARD1, BLM, BRCA1, BRCA2, BRIP1, CDC45, CDC7, CDCA5, CDK1, CDK2, CDKN2D, CGAS, CHAF1A, CHAF1B, CLSPN, DCLRE1B, DMC1, DNA2, DTL, EEPD1, EME1, ESCO2, EXO1, FAAP20, FAM111A, FANCA, FANCB, FANCD2, FANCG, FANCI, FANCM, FEN1, FOXM1, GEN1, GINS2, GINS4, H2AX, HMGA2, HMGB1, HMGB2, HROB, KIF22, LIG1, MCM2, MCM3, MCM4, MCM5, MCM6, MCM7, MCM8, MDC1, MMS22L, MSH2, NEIL3, NOP53, NSD2, NUCKS1, PARP2, PARP3, PARPBP, PCLAF, PCNA, POLA1, POLD1, POLD3, POLE, POLE2, POLL, POLQ, PTTG1, RAD18, RAD51, RAD51AP1, RAD54L, RBBP8, RECQL4, RFC2, RFC3, RFC4, RFC5, RFWD3, RHNO1, RMI1, RMI2, RNASEH2A, RPA2, RPA3, RRM1, SLF1, SLX4, SMC1A, SMC3, TDP1, TIMELESS, TOPBP1, TRAIP, TRIP13, TTF2, UBE2T, UHRF1, USP1, WDHD1, WRAP53, XRCC2, XRCC5

Column: mmc4.xlsx-Sheet1-external_gene_name; mmc4.xlsx-Sheet1-ensembl_gene_id
Genes (113): ACTL6A, APLF, ATR, ATRX, AUNIP, BABAM2, BARD1, BLM, BRCA1, BRCA2, BRIP1, CDC14B, CDC45, CDC5L, CDC7, CDCA5, CDK1, CDK2, CDKN2D, CHAF1A, CHAF1B, CLSPN, DDX11, DMC1, DNA2, DTL, EEPD1, EID3, EME1, ESCO2, EXO1, FAAP20, FAM111A, FANCA, FANCB, FANCD2, FANCG, FANCI, FANCM, FEN1, FOXM1, GEN1, GINS2, GINS4, H2AC25, H2AX, HLTF, HMGA2, HMGB1, HMGB2, HROB, KIF22, LIG1, MCM2, MCM3, MCM4, MCM5, MCM7, MCM8, MMS22L, MRE11, MSH2, NEIL3, NOP53, NSD2, NUCKS1, PARP2, PARPBP, PCLAF, PIF1, POLA1, POLD1, POLE, POLE2, POLQ, PTTG1, RAD18, RAD21, RAD51, RAD51AP1, RAD54L, RECQL4, RFC2, RFC3, RFC4, RFC5, RFWD3, RMI1, RMI2, RNASEH2A, RRM1, SFR1, SLF1, SLX4, SMARCAD1, SMC1A, SMC3, SMC5, TDP2, TIMELESS, TONSL, TRAIP, TRIM28, TRIP13, TTF2, UBE2T, UHRF1, USP1, WDHD1, WRAP53, XRCC1, XRCC2, XRCC5

Column: mmc5.xlsx-Sheet1-external_gene_name; mmc5.xlsx-Sheet1-ensembl_gene_id
Genes (185): ACTL6A, AP5Z1, APEX1, APEX2, APLF, ATR, AUNIP, BARD1, BCCIP, BLM, BRCA1, BRCA2, BRIP1, BRME1, BTG2, CDC14B, CDC45, CDC5L, CDC7, CDCA5, CDK1, CDK2, CDK9, CDKN2D, CGAS, CHAF1A, CHAF1B, CHEK1, CLSPN, DCLRE1A, DCLRE1B, DDX11, DMC1, DNA2, DTL, DTX3L, EEPD1, EME1, EMSY, ENDOV, ESCO2, EXO1, EXO5, EYA3, FAAP100, FAAP20, FAM111A, FANCA, FANCB, FANCC, FANCD2, FANCE, FANCG, FANCI, FANCL, FANCM, FBXO6, FBXW7, FEN1, FMR1, FOXM1, GEN1, GINS2, GINS4, GTF2H5, H2AX, HLTF, HMGA2, HMGB1, HMGB2, HROB, HUS1, IFFO1, KDM4D, KIF22, LIG1, LIG4, MCM2, MCM3, MCM4, MCM5, MCM6, MCM7, MCM8, MDC1, MGME1, MLH1, MMS22L, MRE11, MSH2, MSH6, MTA1, NBN, NEIL2, NEIL3, NOP53, NSD2, NSMCE4A, NUCKS1, NYNRIN, PALB2, PARP1, PARP10, PARP2, PARP4, PARP9, PARPBP, PCLAF, PCNA, PDS5B, POLA1, POLD1, POLD3, POLD4, POLE, POLE2, POLL, POLM, POLQ, PSMD14, PTTG1, PWWP3A, RAD18, RAD50, RAD51, RAD51AP1, RAD54B, RAD54L, RBBP8, RECQL4, RFC1, RFC2, RFC3, RFC4, RFC5, RFWD3, RHNO1, RIF1, RMI1, RMI2, RNASEH2A, RNF138, RPA2, RPA3, RPS3, RRM1, RRM2B, SAMHD1, SEM1, SFR1, SHLD2, SHLD3, SLF1, SLF2, SLX4, SMARCA5, SMARCAD1, SMC1A, SMC3, SMC5, SMCHD1, SSRP1, STUB1, SUPT16H, TDP1, TIMELESS, TONSL, TOP3A, TOPBP1, TRAIP, TRIP13, TTF2, UBE2N, UBE2T, UCHL5, UHRF1, UNG, USP1, USP10, WDHD1, WRAP53, XRCC1, XRCC2, XRCC5, ZFYVE26

Column: mmc6.xlsx-Sheet1-external_gene_name; mmc6.xlsx-Sheet1-ensembl_gene_id
Genes (155): ABRAXAS1, ACTL6A, APEX1, APLF, AUNIP, BARD1, BLM, BRCA1, BRCA2, BRIP1, CDC14B, CDC45, CDC5L, CDC7, CDCA5, CDK1, CDK2, CDKN2D, CENPS, CGAS, CHAF1A, CHAF1B, CHEK1, CLSPN, DCLRE1B, DDX11, DMC1, DNA2, DTL, DTX3L, EEPD1, EID3, EME1, EMSY, ENDOV, ESCO2, EXO1, EYA3, FAAP100, FAAP20, FAM111A, FANCA, FANCB, FANCD2, FANCG, FANCI, FANCM, FBXW7, FEN1, FH, FMR1, FOXM1, GEN1, GINS2, GINS4, H2AX, HMGA2, HMGB1, HMGB2, HROB, HSF1, HUS1, KDM4D, KIF22, LIG1, LIG4, MCM2, MCM3, MCM4, MCM5, MCM6, MCM7, MCM8, MDC1, MGME1, MLH1, MMS22L, MRE11, MSH2, MTA1, NABP1, NBN, NEIL3, NOP53, NSD2, NSMCE4A, NUCKS1, NYNRIN, PARP1, PARP2, PARP3, PARPBP, PCLAF, PCNA, PDS5B, PIF1, POLA1, POLD1, POLD3, POLE, POLE2, POLL, POLM, POLQ, PSMD14, PTTG1, PWWP3A, RAD18, RAD51, RAD51AP1, RAD54L, RBBP8, RECQL4, REV3L, RFC2, RFC3, RFC4, RFC5, RFWD3, RHNO1, RMI1, RMI2, RNASEH2A, RPA2, RPA3, RRM1, SFPQ, SFR1, SHLD2, SHLD3, SLF1, SLX4, SMC1A, SMC3, SSRP1, TDP1, TIMELESS, TONSL, TOPBP1, TRAIP, TRIM28, TRIP13, TTF2, UBE2N, UBE2T, UBE2V2, UCHL5, UHRF1, USP1, USP10, WDHD1, WRAP53, XRCC1, XRCC2, XRCC5

Column: mmc7.xlsx-Sheet1-external_gene_name; mmc7.xlsx-Sheet1-ensembl_gene_id
Genes (147): APEX1, ASCC3, ATR, AUNIP, BARD1, BLM, BRCA1, BRCA2, BRIP1, CDC45, CDC5L, CDC7, CDCA5, CDK1, CDK2, CDK9, CENPX, CGAS, CHAF1A, CHAF1B, CHEK1, CLSPN, CYREN, DCLRE1B, DDB2, DDX11, DMC1, DNA2, DTL, DTX3L, EEPD1, EID3, EME1, ENDOV, ERCC2, ESCO2, EXO1, EYA3, FAAP100, FAAP20, FAM111A, FANCA, FANCB, FANCD2, FANCF, FANCI, FANCL, FANCM, FBXO6, FBXW7, FEN1, FMR1, GADD45A, GEN1, GINS2, GINS4, HMGA2, HMGB2, HROB, HUS1, KIF22, LIG1, LIG4, MCM2, MCM3, MCM4, MCM5, MCM6, MCM7, MCM8, MGME1, MMS22L, MSH2, MSH6, MTA1, NBN, NEIL2, NEIL3, NOP53, NSD2, NSMCE4A, PARP1, PARP4, PARP9, PCLAF, PCNA, POLA1, POLD1, POLD3, POLD4, POLE, POLE2, POLL, POLQ, PTTG1, RAD18, RAD51, RAD51AP1, RAD54L, RBBP8, RECQL, RECQL4, RFC2, RFC3, RFC4, RFC5, RFWD3, RIF1, RMI1, RMI2, RNASEH2A, RNF138, RPA2, RPS3, RRM1, SAMHD1, SHLD2, SLF1, SLF2, SLX4, SMARCA5, SMC1A, SMC3, SMC6, SMCHD1, SUPT16H, TAOK3, TIMELESS, TONSL, TOPBP1, TRAIP, TRIP13, UBE2N, UBE2T, UHRF1, UNG, USP1, USP10, VCP, VCPIP1, WDHD1, WRAP53, WRNIP1, XRCC2, XRCC5, XRCC6, ZFYVE26

Column: mmc8.pdf-0-CD_markers
Genes (21): ALCAM, CD34, CD40, CD44, CD47, CD6, CDH2, CDH5, ICAM1, ICAM3, ITGA4, ITGB1, ITGB3, MCAM, NECTIN2, NGFR, NRP1, NT5E, PECAM1, THY1, VCAM1
